Paper: PMC13345314
Gene lists read by software from the paper's tables and supplementary files (Rummagene). Names were converted to human gene symbols, whatever the organism studied; row order is not kept.

Column: ADVS-9999-e76469-s001.docx-0-Gene; ADVS-9999-e76469-s001.docx-0-Forward_primers_5_-3; ADVS-13-e76469-s001.docx-0-Gene; ADVS-13-e76469-s001.docx-0-Forward_primers_5_-3
Genes (8): SOX9, IL10, IL1RN, IL6, VEGFA, ACAN, RUNX2, SPP1
